Paper: PMC3092088
Gene lists read by software from the paper's tables and supplementary files (Rummagene). Names were converted to human gene symbols, whatever the organism studied; row order is not kept.

Column: gm217.nxml--Gene_name
Caption: The main objective of the stage II analysis was to trim redundancy among the 11,**3**  Top significant markers (-Log 10(p) > 6)) after adjusting for DRB1*15:0 1 among the 700-independent-gene setC6orf10HLA-GHLA-BCD6HLA-DQA2IL6DLEU1CD58ADH4GATCMGST1IL7ROSBPL6E2F3TSPYL5CHL1KLF12GPR149SYN3C11orf87RPUSD4
Genes (20): HLA-G, KLF12, OSBPL6, CD6, CHL1, TSBP1, C11orf87, HLA-B, IL7R, HLA-DQA2, CD58, IL6, GPR149, E2F3, TSPYL5, SYN3, MGST1, GATC, ADH4, RPUSD4
